Paper: PMC5732737
Source: Rummagene, which extracts columns of genes from supplementary tables. Genes are given as human symbols even where the study used another organism, and not in the table's order.

Column: oncotarget-08-103410-s002.xls-PhenoScanner_eQTL-Unnamed_8
Caption: described in Table 3. More detailed results in 32 human tissues are described in **Supplementary Table 1**
Genes (10): ATP5MC3 HOXD1 HOXD10 HOXD11 HOXD3 HOXD4 HOXD8 HOXD9 LNPK MTX2
